Paper: PMC11233389 (part 4 of 9)
Gene lists read by software from the paper's tables and supplementary files (Rummagene). Names were converted to human gene symbols, whatever the organism studied; row order is not kept.

Column: 12031_2024_2236_MOESM10_ESM.xlsx-common_ave_AD5-geneName
Genes (2170): EHBP1, NSUN6, FER, SYT17, CDC14B, USP3, DST, VWA3A, NFAT5, FXR1, UBR5, SPATS2L, RBL1, TMEM116, TANGO6, SORCS1, NELL1, AP3S2, HERC1, UPF2, PPP2R2A, NEK4, ANK1, WASHC3, MAGI1, WDR20, NRDC, ABHD3, PIK3R3, MAP7, TP53BP1, CDK5RAP2, HIF1A, NUP133, DRC1, CAMLG, FAM227B, TRAPPC6B, UBE3A, KHDRBS1, NETO2, ZSCAN26, SLC4A7, ABL2, RPA1, PLCL2, PPFIBP1, CDON, GLG1, AGTPBP1, MCF2L2, SUPT20H, TPP2, SUSD1, DHX29, AOPEP, REV1, ACADM, THRB, DNMT3A, SLK, GAS7, RNF138, OAT, YAF2, CPLANE1, RNF10, CCDC14, NIN, SMG1, ZNF544, USP22, ASCC2, PPP2R5A, PEX1, LPGAT1, NDUFS3, STRN3, GRK4, NMT1, ROCK1, ACSL3, PROX1, VMP1, SH3GLB1, TXLNG, ZBTB49, DENND1B, LMBRD1, PDHX, NRXN3, CEP89, SNX14, NT5C3A, NUP205, TTC39C, TRMT11, AMN1, NHLRC2, SELENOI, APPL2, UNC80, CARNMT1, ELOA, ARID2, TXNRD3, MAN2A1, CTNNA3, CTNNBIP1, SBDS, SOX10, RIF1, URI1, ZNF638, TENM4, MARK1, PHF14, OMA1, SAFB2, SIN3A, NEK7, STK33, SEPTIN11, SHKBP1, MRPL47, NDST1, AAGAB, TBC1D19, POLI, CREG1, BRF1, PRDM2, AKAP9, OXNAD1, AGPS, DMD, HEATR5A, LIN54, ITFG1, ANKRD26, HOMER1, VPS13B, VEZT, EIF3I, KDM3B, PTBP2, ZNF148, ATG7, SUCO, CCSER2, CPNE8, CEP85, CCDC90B, DOP1A, GOSR1, RFX3, DZIP3, ATP8A1, MGAT5, TMCC1, FGFR2, SLC30A7, WDR44, TNIK, GIT2, ACAD11, MORN2, DNAAF5, CTC1, POLR3C, LNPEP, ARHGEF26, TENT2, LDLR, WDR19, PHF20, NUDC, PMS1, REPS1, HMG20A, PREPL, HACE1, GSE1, ADD3, MNAT1, ASTN2, LIFR, ZNF292, RABGAP1L, MYO1D, PRDM5, SNX6, BCLAF3, KIAA1755, VCAN, AGAP1, PPARG, ANKHD1, SLC8A1, FBRS, ZNF236, MAN2B2, TBC1D31, RRAGD, ARHGEF10L, UBN2, AKAP6, PWWP2A, FOXN2, CATSPERE, MYO6, FLCN, DDX17, CLIP1, TMEM245, INTS4, GRM3, SLC9A9, XPO1, DUS2, ZNF276, KLHL8, SDF4, CNIH4, NCBP3, MAST4, MAPK6, SCFD1, EYA1, PDLIM5, ERCC4, GIGYF2, ARL13B, MAN1A2, PHLPP1, KPNA5, CDC42BPA, TYRO3, ZFR, RBL2, HERC2, ADAMTS13, PARM1, PITPNB, RTKN, SPAG16, PGAP1, MTM1, ESCO1, TCAIM, UTP4, PPP1CB, RNF38, MFAP3, PCNX4, TIPIN, UGGT2, PKD2, TTC13, PEAK1, PPP2R2C, FAM117B, DEPDC5, TAOK1, NUP88, NDE1, MINPP1, ATE1, ASCC3, TLK1, JPH1, PLEKHH2, TUT4, TIAM1, LRP2BP, SRFBP1, GLCCI1, CLASP2, PBX3, TSN, BMP2K, ADCY1, ZMYM5, ZEB1, ATP13A4, TULP4, PTPN4, WDR37, KAT6A, CCDC148, XPNPEP3, EXD2, WRN, GALK2, NELL2, ZNF75D, DYNC2I1, DNAJC1, MBTD1, NSD3, SDCCAG8, WDR59, ASB3, CRKL, ZC3H13, DMTF1, TBC1D14, RYK, CEP128, XYLT1, CUX1, PIAS1, SNX11, ANK2, PCNX2, TUBGCP5, SPG21, BRWD3, HPRT1, TMEM38B, ZNF91, SETD2, PHC3, ADPGK, RAB31, FIP1L1, SIRT1, CNTNAP5, DMXL2, CDC73, PIP5K1C, MAPDA, CHD7, NOLC1, PPP4R1, STAU2, ANKRD13C, PLCH1, CRBN, PRKCA, SCAF8, CCDC34, UBE2Q2, PALM2AKAP2, GRHPR, ABLIM1, REXO4, NSMCE4A, BCO2, MCTP1, PHF7, ZHX3, GOLGB1, SQLE, LMBR1, PPP2CA, DCLK2, SP2, STXBP5L, ZNF133, TUSC3, CAP1, CAMK1D, BACH1, CNOT6, HECTD1, ZNF445, KPNB1, CREBRF, ELP3, CDKAL1, KIF6, CAMTA1, DIP2B, ODR4, ARPP21, EXOC2, USP30, TMEM59, CARF, PRUNE1, PTPRK, CARMIL1, KIDINS220, PAN3, CTH, STT3B, SH3KBP1, MAP4K5, WWC3, GALNT13, USP25, METTL3, AKT3, SUPV3L1, MAP3K1, AHSA1, TRAF3, DUSP16, KDM1A, FAT1, UBAP1, DLG2, TENM2, RABEP1, GOLGA4, ARFGEF3, PTPRR, UTRN, ATXN1, IP6K2, NF2, SORT1, VAPB, GON4L, PHKG1, KATNAL2, UBA2, CLK1, FBXO7, SIK3, EZH1, ANKRD17, TBCEL, ECPAS, PDE4B, GLRB, SCAMP1, TAFA5, SHQ1, NDUFA10, CSMD3, SETD3, DCUN1D4, KANSL1L, LARP4, SRSF11, SLC39A8, DPYSL2, BANP, ASPHD1, TMEM165, HDAC5, MTCL1, TM7SF3, MIGA1, KDM1B, MSRA, ANO5, KHDRBS2, TMTC2, NIPBL, FNBP1, ARHGAP32, LONP2, ARHGEF7, KIAA0319L, EFCAB6, BCKDHB, SNTG1, MBNL1, DDI2, LYST, HADHB, IL1RAPL1, PUM2, GCN1, SMARCC1, ARNT2, ILKAP, MTO1, STXBP5, GDAP1, WDR7, AMBRA1, SUDS3, CSRNP2, PIK3C2A, ORC5, SIPA1L3, FGD6, DNAJC6, CCDC3, RBM33, OGA, TCERG1L, ADAM32, TOP1, SLC30A4, WDR26, C1QTNF3, TMEM87A, FAIM, ZYG11B, FBXO38, PTPRG, TNFRSF11A, NTRK2, SLC25A24, KCNT2, HAUS1, ABRAXAS2, COPG2, XRN1, ADAM10, SGMS1, SGCD, PDE7B, ANK3, PANK3, MTMR10, KCNH7, ARHGAP21, AXIN1, TNFAIP8L2-SCNM1, TIA1, EP300, CORO1C, MAGI3, VAPA, HMGCS1, YPEL2, ZNF426, DHDDS, TSPAN15, ATP9B, ZMYND11, BMPER, GTF3C1, IREB2, USP48, CELF1, HMGCL, GINM1, ZNF609, HTR4, LMTK2, LARP4B, PRUNE2, ARHGAP10, FCHO2, NPHP1, ZNF207, NAPB, SPIRE1, HNRNPC, PXYLP1, DNM3, FRMD4B, NPAS3, ASPH, EPS15, ZMYM2, HABP4, FN1, SENP1, UBE2D2, ERI3, APOOL, FAM76A, RUFY2, BTBD10, MED1, CERS6, BCAR3, PKP4, NDRG3, JAZF1, ZC3HC1, OCIAD1, OPCML, PRRG1, TANK, ERBB3, CYFIP2, TENM3, ZNF184, OSBPL1A, KCTD1, TUBGCP4, TXNDC16, CPEB3, PPFIA1, RREB1, SLC4A4, BKGD, LETMD1, UBE2V2, GTF2H1, RALBP1, BNIP2, ZMYND8, GAB1, CTDSPL2, ARHGAP26, DNAJC3, CHD1L, PTPRT, KIAA0825, GPATCH8, HUWE1, ZFYVE9, PRELID2, NFKB1, FOXK2, MED6, KCTD3, SPECC1, CCT3, SORBS1, DHX35, N4BP2L2, MBD5, MACF1, INTS2, HDGFL3, FNIP2, ARHGAP12, RNPEP, DNA2, RNF24, ICA1L, ADD1, RAB11FIP1, EML6, VPS13A, CDH22, ZNF407, COX5A, PKNOX2, INTS6L, PIP4K2A, SCAF4, CCDC9, FASTKD1, CCDC66, PUS7L, EXOC6B, SASH1, PDE1A, TRAPPC9, DYRK1A, BTBD7, CKAP5, AKAP12, ADGRL3, SORL1, USP24, GOLIM4, DOCK3, ACBD6, GEMIN5, RO60, PTK2, CADPS, TASOR, METTL6, CIRBP, TSHZ3, SLC37A3, GPATCH2L, CHD8, CHD2, RPRD1B, SPAST, AFF2, GRIN2B, USP14, NECTIN3, HIBADH, PHF20L1, PER3, GATM, PPP1R12B, ABCA5, POMT2, PPP6R3, CSPP1, CDH20, C6orf89, PCCB, TPST1, CACNB4, LAMP2, WAPL, MKLN1, EIF3M, ZNF418, SLX4IP, LINS1, LSM14A, TLE4, GABRG3, SERGEF, UBE4B, GOLPH3, RYR2, KLHDC10, SCAP, ZMIZ1, MRPS35, ZNF385B, TOX2, UBR3, PHTF1, SIDT2, MAP4K3, POPDC1, CREBBP, DRC8, AGBL3, RNF130, CEP192, RNMT, HAGH, FGD4, KATNIP, EPB41L5, MAPK8, STARD3NL, SBF2, CAPRIN1, ERO1A, PPP4R3A, STYXL1, CAPZA1, NDUFS1, TRIM9, HAT1, RICTOR, HERPUD2, CSDE1, CCDC171, ZNF559-ZNF177, DPP8, GLCE, FAM216A, ICA1, CACNA2D1, MAP2K4, B3GLCT, HECW2, STAG1, PDIA4, PDE1C, TBCE, CSNK1G1, ERC2, SKIL, GPATCH1, CERCAM, GAS2, SNTB2, MPP1, PCNX1, MAPT, DMXL1, SND1, GLI3, MYH10, SLTM, AK5, XAF1, ATP2B1, NFASC, AKAP7, ZFYVE16, CEP95, VRK2, CLEC16A, FANCB, OSTF1, TMEM135, PHACTR4, PCM1, SLC45A4, TACC1, NCOA1, RNF13, SYCP2L, CLASP1, HECTD4, WDFY3, WDR31, SP100, TERF2, AGGF1, ATF1, RTN4, AQR, CCSER1, GOLM1, KAT6B, NOL10, CEP112, TMEM144, CLIP4, RNGTT, PLEKHM2, ARID1A, EDRF1, RANBP2, WDR49, ABCA10, TOR1AIP1, ARIH1, ANAPC1, MLH3, MDGA2, NAA25, CCDC7, ABI1, KDM4C, NSD1, NFIA, GANC, LINGO2, STX17, SEPTIN7, CTBP1, SSH2, EVI5, USP28, C8orf44-SGK3, CUL1, TMED2, ZGRF1, ZNF880, RNF170, RPS6KA2, EPB41L4B, PRCP, PPA2, ADCY2, DNM1L, CABLES1, NHSL1, TMEM192, TCF25, GOLGA5, FRYL, SPRED2, ATP6V1H, QRICH1, GABPB1, YY1AP1, SLC16A10, SMC3, ATP2B4, TMEM132D, DOP1B, BUD23, ZFAND6, MYO9A, ZNF800, AHI1, SMAD4, ELF2, NR2C2, CAP2, NME7, NFYB, IFT74, UXS1, REV3L, EIF2AK1, TTLL7, GSTCD, SS18, ZBTB20, TSGA10, SLC4A10, GPLD1, EVC2, AFG3L2, ATP2C1, ANKRD11, GUCY1A1, PHKB, EPHA3, FKBP8, MTHFD2L, CUL2, AGO4, EPHA5, GABRB2, ZW10, TNRC6C, GTF3C3, RSF1, IQGAP1, NBAS, TMCO1, PTPN22, PPFIBP2, CCDC62, ZBTB44, METAP2, PARP8, CADM2, ITCH, DECR1, CLNS1A, PANK2, FHIT, UBAP2, CADPS2, RALGPS1, THSD1, TRAPPC12, RASA2, ROBO2, MAP2K5, EIF2A, RELL1, FAF1, NEK9, TFRC, IDE, C2orf42, PARD3, FBXO34, STRN, DYNC2H1, RPTOR, ACAP2, ATRX, WNK1, CASP8AP2, OTULIN, IFT172, CFAP43, GOLM2, ATXN2, RBFOX2, TMEM138, EXOC6, ZZZ3, AKAP10, FAM135A, MSANTD3-TMEFF1, FAM193B, PTPRM, TMEM128, MLIP, CNTLN, RAB2A, PITRM1, TRIM58, GLIS1, ELMOD3, MYCBP2, REPS2, CCAR1, MYO9B, NUDT9, CAMK2G, VIRMA, NLGN4X, ADARB1, RIOK3, ACVR2A, PNPT1, PRKACB, MBD2, NBEAL1, RGS7, CAMK4, SNX27, DYNC1H1, EXOC5, AASS, SLC33A1, CDYL2, FBXL3, NRXN2, ZNF532, ZBTB40, DGKD, NUP153, ASXL1, QRICH2, MTUS1, SANBR, BRWD1, DDHD2, CNTRL, PEX13, HOOK3, RPS6KA6, NAP1L4, SCAF11, RPS6KA5, GKAP1, MIB1, RMDN1, STX12, EPB41, ITPR2, AMOTL1, PDE2A, ZNF483, MDM2, DIS3L2, DCTN6, ARHGAP5, ZKSCAN1, LRP2, KCNN2, SETDB1, CNOT2, RBFOX1, AUTS2, ARHGEF12, ZDHHC20, TRIM37, CNPY3, EEA1, SLC25A16, HDAC9, MDN1, ASAP2, PRPF40A, RHBDD1, POC1B, ODF2, ERC1, TCF20, GDI2, SIRT5, TRIM35, POLD1, IL6ST, ZNF841, NFIC, NDUFB5, TBC1D12, CPNE3, WDPCP, PRPSAP2, FRMD4A, MAML2, FAT3, SLC1A4, DNAJC2, MGA, SETBP1, SMAD5, RAD51C, ROBO1, G3BP1, NMNAT1, PIK3R1, KCNAB1, SLCO1A2, GPALPP1, PARN, KIAA1958, ST18, FBXW7, NEO1, CDH12, APTX, PEX3, CCDC126, SGPL1, ZNF827, MEF2A, SEPSECS, DNAL1, VPS36, ME2, ATG4C, INO80, EML1, SPATA6, UNC79, KLHL3, HSPA12A, CRYL1, UNC5D, LUC7L3, SCLT1, NAA35, PIGK, SMAD2, EML5, CDK8, TRIP11, MARK4, NEDD4L, UBA6, SUFU, ZBTB11, FSIP1, PPIL6, MED13L, MAPK1, WDR1, PICALM, PPM1B, FRMD3, CEP63, RARS1, HNRNPM, BMPR1B, ATM, UBR2, R3HDM1, ACOT9, EIF3H, SYT16, NF1, MAP3K4, SLAIN2, GRIN2A, CRACDL, RTN4IP1, USP7, PLEKHM3, SLC20A2, TMEM131, NFX1, FAM228B, RAD23B, COG2, ABHD2, PAIP2, STX6, TMEM181, SATB1, PHACTR3, DHX34, CACUL1, MIPOL1, CYP2J2, PEX5L, RPN1, CDK13, DOCK7, CLOCK, GTF2F2, TMEM132C, CNOT6L, CNOT10, ESYT2, RLF, AATF, EPB41L4A, LYRM1, FRA10AC1, AP5M1, TARS3, FHIP2A, UNC13A, PTPN11, COQ8B, SYT14, ELP2, NAA16, RABGAP1, UQCRH, NPM1, NEK11, LUC7L2, AP3B1, DGKH, SAFB, NCOR2, FRK, WARS1, TRAF5, SPIDR, PIK3C2B, SMYD3, LRBA, ABCD2, SYPL1, TXNL4B, ASAP1, NFIB, FMNL2, TTC28, CDKL5, KIAA1217, BMAL2, TRIM44, FAM171B, MTMR3, CHD6, CPEB1, STAU1, NDFIP1, HSPA9, ASH2L, ZCCHC2, TTC19, ATAD2, RAB23, FKBP5, HHIP, SETD5, CSNK1G3, MTA3, ZNF430, SHROOM4, PPP1R13B, CARM1, TBC1D1, ST3GAL6, ZMYM4, SLC25A26, CEP70, DTNA, KHDC4, EPN2, MAGI2, LRCH3, NALCN, TIMM9, PAPSS1, ANKRD27, CATSPERT, PREX1, TNPO3, GNAO1, SPATA7, RNF19A, PER2, PIBF1, DCAF12, STK39, TSNAX, PPP2R5C, MLLT3, FBXL4, SOS1, ZFYVE26, KMT2E, RSBN1L, TMOD2, STK40, ATP9A, PPFIA2, STRBP, RNF169, RPS6KB1, CDYL, ZSWIM5, IQUB, UTP18, NCOA6, ARMCX5-GPRASP2, ANKRD12, IFT46, KDM5A, NEBL, CABYR, STK38, RPRD1A, TLCD4, ADCY9, PCSK6, ZCCHC4, COP1, ZDHHC14, SUGT1, UNC13C, OXR1, TRHDE, PPP3CC, ARFGEF2, SBNO1, DDX6, SPPL3, SPECC1L, HMGCR, SEC11A, FOCAD, ALMS1, CEP85L, ATP13A3, ACTR3C, TJP1, ARMC8, RABGGTA, MCU, DPP10, L3MBTL4, TOR3A, UBQLN1, SOX6, MTREX, SHTN1, CRIM1, RHEB, RAPGEF6, NCKAP1, EDC3, ESF1, TTC1, ATXN10, DNAH14, FAM13C, CBFB, NAV2, LDB2, CAMSAP2, PHIP, TIMM23, ZNF608, PPP6R2, DYNC1LI1, RNF111, RBBP8, MAP3K5, RSU1, GPBP1L1, SYNE1, SEC14L2, GNPTAB, ARHGEF9, ATOSA, SEC23A, GNAQ, DAGLB, TRIM24, PNN, RSL1D1, BTAF1, PIK3CB, PIGX, RAB3IP, ZFX, RPH3A, DENND5B, EZH2, ATP8A2, FBXL5, RPS6KC1, DGKB, LRP6, GAPVD1, ZNF561, TMEM50B, PUM1, MRTFB, FAM185A, NLK, TBCD, PATL1, MAST3, PAK2, SCMH1, WAC, BBOF1, SWT1, ARL3, PSMB5, ADD2, BLTP3B, IARS1, TAX1BP1, PSME3, CEP20, NCEH1, MVP, DENND2A, USP45, PDCD11, MTMR7, OSBPL11, AGK, IQCK, ETNK1, FAM13B, ZC3H18, AP4S1, RAPGEF5, EGLN1, PCDH7, ABCA3, PPP4R3B, SSBP2, ZFPM2, DROSHA, MAGOH, ZC3H6, ZNF652, SLC30A6, PREX2, XPO6, CCNY, DGKE, TTLL11, RAPGEF2, MTRF1, INPP4B, EMSY, USP54, POLD3, VTI1A, VPS13C, GPHN, PLPPR5, SOBP, DHTKD1, WDR41, TMEM67, GLS, ANKRD44, BDP1, AGPAT4, MYO1E, PKN2, CTCF, PRRC2C, BNIP3L, LRP4, SNX13, BARD1, ANKH, UGGT1, DNMT1, VPS50, BICRAL, PDIA3, TNS2, TULP3, GPATCH2, PTDSS1, GTF2I, AK9, TUT7, ALS2, RPS6KA3, CEPT1, ANKS1B, LRCH1, MAP3K13, HDAC11, MPDZ, TFAP4, APPL1, DPYD, USP1, CPD, XRN2, UBE3C, VPS13D, CCDC191, NCOA2, TNKS2, PLPP4, NBEA, TDRD3, KATNBL1, TBPL1, HIBCH, NAB1, RILPL1, ANKIB1, ERMARD, SRPK2, CCDC88A, DENND3, KDM7A, MCCC1, ZZEF1, PHLPP2, SHOC2, CSE1L, SCN3A, ARMC9, CRLF3, PTPRA, CTBP2, IFNGR2, UBE2G1, ABCD3, ATAD2B, KLHL24, SHPRH, RBM6, RAB18, TTBK2, FTO, SV2B, TOGARAM1, PPP3CA, LCLAT1, SLC6A6, MOBP, CCT2, SUZ12, SCAPER, RASA1, YTHDC2, PIEZO2, ATAD1, CCT4, PIK3CA, ARPIN-AP3S2, NPAS2, TNRC6B, GPAT4, RAB6A, PHF21A, RRM2B, STARD10, AEBP2, USP42, NTRK3, RAB11FIP4, FCHSD2, SAMD4A, C2orf76, OPHN1, SCP2, COLEC12, GSR, KLHDC1, LOC127814297, COG6, ASXL3, ARHGEF28, MYT1L, PTPDC1, QDPR, SEC62, MMP16, ZDBF2, PLEKHA5, DCAF17, MED13, KITLG, ANXA7, SYNJ1, PDE8A, SEC24B, UBE3D, SMC1A, UBXN7, PPP2R2B, SCYL2, BAZ1B, TSLIG1, FMN2, LHPP, SLF2, TRIP12, SCN8A, CNOT11, DNAAF10, RMC1, GDAP2, PRRC2B, MYO5A, NUP98, YME1L1, RBM5, MRTFA, NSD2, MICAL2, GSPT1, PSEN1, RIC3, ALAS1, BAZ1A, HMBOX1, RHOBTB3, RFC4, PCCA, BCL2L13, TRIM33, NOL4, ZSWIM6, CEP350, MAP3K21, SERPINE2, NAV3, COG3, PCNT, PEX6, MAD1L1, GALNT18, CAMSAP1, NRXN1, FAM169A, FARP2, TMX4, TFDP2, SUPT3H, USP10, TNPO2, ATG16L1, ARID4A, PDSS1, KMT2C, ARHGAP44, ST7L, VAV3, SCAI, POLN, EDIL3, NUP35, ETFA, MSH2, BIRC6, DNAAF11, ACER3, TRMT1L, TMOD3, EPB41L2, GPR137B, BRAF, NARS2, DIXDC1, ST3GAL5, ABI2, PLPBP, PBLD, PARG, HEATR5B, NUP54, INTU, ALG9, BLVRB, CACNA1C, APC, MRRF, NAPEPLD, SLC35F5, PDCD6IP, SLC25A13, DYNC2LI1, VPS54, UGP2, ITGA8, CWC27, ITGB8, RBM39, BEND6, METTL8, BBS9, GREB1L, TET1, TRIM2, ARID4B, PLEKHM1, HERC5, PIK3C3, PTP4A2, CARHSP1, PSMB1, GIN1, KTN1, GTPBP10, TCTN1, PFKFB4, MSH3, GRK3, TRA2B, ATP5F1C, TEX2, PTPN13, FOXP1, OGG1, CRTC3, PPP5C, PTGES3, SENP2, LRRC43, MED12L, BBX, PACRGL, NSMAF, ARCN1, ZCCHC7, FYB2, NAXD, EFR3B, NRIP1, GULP1, FBXO9, LONRF1, SEPTIN10, SLC12A2, TRIT1, NPAT, ZUP1, ARL8B, SHC3, DAP3, TTC3, GGA1, TMEM260, PCLO, CDK19, RC3H2, NCAM2, SAP130, EHMT1, HBP1, BAZ2B, HECW1, ANO4, CDC27, PSMD5, ST6GAL2, EIF4G3, RBBP7, MICAL3, PRKAA1, FBXL13, NEK1, UBAC2, SEC23IP, LMBR1L, ERBIN, SYTL5, SMARCA5, DENND4A, HPS5, CBFA2T2, CWF19L2, ARHGAP28, ZBTB35, MINDY3, PPP1R21, ATRNL1, SFMBT1, GPC5, RASGRF2, EED, SLC38A1, DNAI4, HMGCLL1, NR3C1, PLOD2, CHD9, PTPN12, SPAG9, LNPK, SATB2, PHF8, RIMS1, GPT2, MMD, EEFSEC, TMEM38A, SH3GL3, LATS1, DSCAM, SLC15A4, DENND1A, CELF2, SLC22A23, CHSY1, MOB1A, DGKI, ZNF577, IFT122, LEMD3, SFMBT2, ACACB, SLC9A1, C6orf136, MTR, TBC1D2B, ZDHHC21, FMN1, AMPH, CACNA2D3, SRP72, DOCK1, FNDC3B, SRCAP, ARMH3, HSPA4, ZFAND1, CCDC30, PPP1R7, DOCK4, HIPK3, ADAM23, RBM23, CAMKK2, ARMC1, C2CD5, UNC13B, ZNF766, PTPRD, CDK14, DNAJC11, ADGRB3, CHM, CA8, DPY19L1, USP33, LINGO1, SYN3, BIVM-ERCC5, HP1BP3, THADA, KIAA0319, NCAN, PSEN2, MAPK9, ARIH2, ATXN7, PPP1R12A, FGD1, PPM1D, FNIP1, DNAJC16, ZNF208, ATP5PD, RAB3D, CANX, CTNND2, FOXJ3, DCAF6, SGIP1, SLF1, APLF, SNX1, RANBP9, DLG1, SRGAP2, ZNF280D, STOX2, FPGT-TNNI3K, SLAIN1, HELZ, SENP6, LAMB1, TCTN2, TTL, KANK1, HYCC1, RPAP2, GABPB2, RBM26, VAMP3, RSRC1, DDX50, ATP8B1, FARSA, KANSL1, RNF149, TYW1B, DNAJC10, GSK3B, DYM, LPAR1, RIC8B, KIF5B, CPSF6, KHDRBS3, FNDC3A, HERC4, TAMM41, GPSM2, GRIP1, EMC2, PTBP3, POGZ, IBTK, CCDC146, COL4A5, ERGIC1, CSGALNACT2, MTCH2, UVRAG, ME3, SUV39H2, FAM120A, ASH1L, RBP7, CUL5, NR3C2, ITSN2, RHOT1, ZNF462, NFATC3, ANLN, ZNF680, UBE2R2, TTC7B, MARCHF6, PAK3, RNF19B, PCMTD1, LRRC49, BEST1, ACTR6, TANC2, MTMR12, MITD1, RALGAPA1, PDIA6, LRP1B, ELAPOR2, PARD3B, GRAMD1B, DOCK10, AFF4, ECD, CCDC134, GMPS, DLAT, FBXW4, CLIP3, PPIL4, FAM193A, RECK, PIGN, SACS, OSBPL9, CGNL1, GLIS2, C2CD3, MBOAT2, FUT8, KCNK2, USP32, APLP2, PRKCB, BTBD9, ATP6V0A1, DLGAP2, ELAVL2, CFLAR, KCNH8, PSMD14, ZC3H7B, TRPS1, LPXN, PPWD1, FGF14, XPO7, SH3D19, ARMC2, VPS37A, ABHD17B, CACHD1, TIMMDC1, ZNF10, LRRC7, TBCK, NNT, SHANK2, SEC24A, TASP1, LARP1B, CFAP210, SEC63, MICU1, NADK2, PDE4D, ORC4, RNASEH2B, IPO9, NRG1, UGT8, PAK5, PAPOLA, FGGY, DEK, PIAS2, OLFM3, AMOT, LCA5, CD99L2, TNFRSF21, KREMEN1, KIAA1549L, PPHLN1, POLR3A, KATNAL1, GABRB1, DOCK5, TMEM184B, SLMAP, ATF7IP, TBC1D5, LIMCH1, SKAP2, ERCC6L2, ARB2A, CCZ1B, VWA8, CCDC91, LMBRD2, SENP7, CSNK1A1, PRR4, STXBP4, THOC7, SERAC1, ATG5, OXCT1, CDKL4, PSMA7, KLHL1, SETDB2, ANKRD13A, GLB1, CDK17, ADIPOR2, LDLRAD3, PPIL2, NCOA3, SPG11, GPBP1, PRKAR1B, ANKRD36C, STXBP3, ATP10B, ANKAR, VRK1, STAMBPL1, RAB7A, UBE2K, SUPT16H, TADA2A, FAM114A2, UIMC1, QTMAN, CDH18, TRPC1, GRHL1, FANCL, VPS35L, NDUFB2, RBM34, TEX9, KCMF1, SYNE2, BMPR2, NEMF, ITPKC, SMURF2, SAMD8, GARNL3, KLHL2, ST6GAL1, CBL, KCNH5, FAN1, ST3GAL3, RC3H1, ENOPH1, APP, RASGRP1, GPR158, SEC31A, TNPO1, MIA2, ANKRD28, RERE, USP34, RASAL2, DTWD2, MEMO1, NIPSNAP3A, RFC1, USP31, BPTF, MVB12B, IFTAP, SYTL2, RIMS2, TCEANC, ARAP2, GARS1, MIMS1, SYNRG, LMLN, CUX2, AMD1, VPS53, ARHGAP35, ACER2, HIPK2, RXFP1, BRD10, UBXN4, PRMT9, PRMT3, PALS1, ACACA, MTDH, RMDN3, MTCL2, SLC9C2, ARID1B, PI4KB, TRPM7, ELK4, KCNH1, BOD1L1, IPO5, RUSC2, PLPP1, TEX14, DTNB, CCP110, ETNPPL, C10orf90, DOCK11, UQCRC2, KDM4B, UCHL3, CEP162, PAK1, OGDH, UBXN2A, ERLEC1, NRCAM, MAP9, AFF1, CADM1, PSD3, WDR17, CRPPA, PHOSPHO2-KLHL23, FAM168A, NCOR1, PSME3IP1, BACH2, KIF1B, CACNB2, PLCL1, PKN1, QKI, PRDM4, ARFGEF1, KLHL5, NDST3, ANKRD7, EYA3, MIER1, PLD1, CERT1, PCSK5, CNTN6, LZIC, STAM, CHMP5, SIPA1L1, ATP5PB, EFCAB13, FBXL17, SYT1, LPIN1, ENAH, APBB2, PRICKLE2, MAP2K1, TTPAL, KRABD5, ELMO1, HTT, PRTFDC1, SOS2, LRRC4C, PSME4, GRIK2
